Paper: PMC12130489
Gene lists read by software from the paper's tables and supplementary files (Rummagene). Names were converted to human gene symbols, whatever the organism studied; row order is not kept.

Column: 41598_2025_Article_98486.nxml-Table_3-Function
Genes (10): F10 F12 F5 F3 ATP5PF F2 F9 F8 F11 F7
